Paper: PMC8841964
Source: Rummagene, which extracts columns of genes from supplementary tables. Genes are given as human symbols even where the study used another organism, and not in the table's order.

Column: fphar-13-790712.nxml--Name
Caption: PCR analysis was performed using the 2-△△CT method. All primer pairs are listed in **Table 1**  Primer sequences for real-time quantitative PCRCB2β-actinGAPDHNGFIL-1βTNF-αIL-17AIL-17FIL-17CIL-23AIL-10IL-6CXCL-1CCL-20TGF-βROR-γtFoxp-3IL-31TSLP
Genes (11): CNR2 GAPDH IL10 IL17A IL17C IL17F IL23A IL31 IL6 NGF TSLP
